Paper: PMC11210459
Gene lists read by software from the paper's tables and supplementary files (Rummagene). Names were converted to human gene symbols, whatever the organism studied; row order is not kept.

Column: peerj-12-17577-s001.csv--Pair
Genes (4): EXOSC10 EXOSC2 EXOSC9 EXOSC8
